Paper: PMC8745197
Source: Rummagene, which extracts columns of genes from supplementary tables. Genes are given as human symbols even where the study used another organism, and not in the table's order.

Column: ijms-23-00328.nxml--Inflammatory_and_Immune_Response
Caption: to response to hypoxia, glucose and lipid metabolism, and the inflammatory and immune responses (**Table 3**)  Identification of microRNAs regulating genes expressing proteins differentially represented in the proteomic profile of the LS-G6pc−/− miceCD163MBL2C3C5Glucose and Lipid MetabolismACACAACACBFDPSGOT2GPTHMGCS1HSD17B7IDH4LDHAMVDTM7SF2Response to HypoxiaLDHA,PKLRGAPDHDCNFBP1GBE1GLRXNEDD4LPGK1PLIN2UGP2ALDOAALDOBGALK1MIFPCK1S100A4
Genes (30): ACACA, ACACB, ALDOA, ALDOB, C3, C5, CD163, DCN, FBP1, FDPS, GALK1, GAPDH, GBE1, GLRX, GOT2, GPT, HMGCS1, HSD17B7, LDHA, MBL2, MIF, MVD, NEDD4L, PCK1, PGK1, PKLR, PLIN2, S100A4, TM7SF2, UGP2
